Source: Rummagene, which extracts columns of genes from supplementary tables. Genes are given as human symbols even where the study used another organism, and not in the table's order.

Genes (13): TNFRSF17 MZB1 PBK IFI27 CEP55 CDCA2 TYMS CAV1 TRIM58 RRM2 SHCBP1 BUB1 DLGAP5
Column: main.nxml--Probe-ID
Caption: package with |Log FC| ≥ 2 and |Log FC| ≤ 2 with adjusted p<0.001 (**Table 1**)  Differentially expressed genes (up and down regulated) with 4-fold log2 change in paired groups41469_atCEP55RRM2IFI27BUB1201890_atTYMSDLGAP5CDCA2PBKSHCBP1CAV1MZB1235683_atTRIM58TNFRSF17

Genes (6): C4A C7 C5 C2 C3 C6
Column: mmc1.docx-2-Data_sets

Genes (9): KIF11 BUB1B DLGAP5 CCNB2 NCAPG MELK AURKB BUB1 BIRC5
Column: mmc1.docx-4-DF-CO

Genes (9): AURKB CCNB2 MELK PBK TOP2A BIRC5 TTK BUB1 NUSAP1
Column: mmc1.docx-4-SD-CO

Genes (8): NUSAP1 RRM2 BIRC5 PBK MELK TOP2A BUB1B AURKB
Column: mmc1.docx-4-CP-DF

Genes (9): BUB1B AURKB NUSAP1 CCNB2 TOP2A BIRC5 RRM2 MELK PBK
Column: mmc1.docx-4-CP-SD

Paper: PMC10699721
